Source: Rummagene, which extracts columns of genes from supplementary tables. Genes are given as human symbols even where the study used another organism, and not in the table's order.

Genes (2199): A1BG, AACS, AAMDC, AARS1, AARSD1, ABCA5, ABCB5, ABCC1, ABCC12, ABCE1, ABCG2, ABHD11, ABHD14A, ABHD14B, ABHD17B, ABI1, ABO, ABR, ABRACL, ACAA2, ACACB, ACADVL, ACAT1, ACAT2, ACE, ACE2, ACHE, ACLY, ACO1, ACO2, ACP1, ACP2, ACP3, ACP5, ACR, ACRV1, ACSBG2, ACSL3, ACSL4, ACSL5, ACSL6, ACSS1, ACSS2, ACTL7B, ACTN4, ACTR10, ACTR1A, ACTR2, ACTR3, ACTRT2, ACTRT3, ACVR1B, ADAM10, ADAM15, ADAM18, ADAM28, ADAM7, ADAM9, ADAMTS19, ADAMTSL4, ADCY7, ADD3, ADGRD1, ADGRG2, ADGRG6, ADGRL1, ADI1, ADK, ADM, ADPGK, ADRM1, ADSL, ADSS1, AFAP1L2, AFDN, AGA, AGR2, AGRN, AHCY, AHCYL1, AHNAK, AHSA1, AIDA, AIFM2, AIP, AK1, AK2, AK3, AK7, AKAP14, AKAP19, AKAP3, AKAP4, AKR1A1, AKR1B1, AKT2, ALB, ALCAM, ALDH1A1, ALDH1A2, ALDH2, ALDH3A2, ALDH7A1, ALDH9A1, ALDOA, ALDOB, ALDOC, ALMS1, ALPL, AMBP, AMDHD2, AMPD2, AMZ2, ANKFY1, ANKIB1, ANKRD13A, ANKRD42, ANO1, ANO5, ANO6, ANPEP, ANXA1, ANXA11, ANXA2, ANXA3, ANXA4, ANXA5, ANXA6, ANXA7, AP1B1, AP1G1, AP1M1, AP1M2, AP1S2, AP2A1, AP2A2, AP2B1, AP2S1, APCDD1, APEH, APH1A, APH1B, APLP2, APMAP, APOA1, APOA2, APOA4, APOC3, APOD, APOE, APOH, APP, APPL1, APRT, AQP7, AQP9, ARF1, ARF4, ARF6, ARFGEF1, ARFGEF2, ARHGAP12, ARHGAP18, ARHGAP39, ARHGAP5, ARHGDIA, ARHGDIB, ARHGEF1, ARIH2, ARL13B, ARL15, ARL2, ARL2BP, ARL3, ARL6, ARL6IP1, ARL8B, ARMC8, ARMH3, ARPC1B, ARPC2, ARPC3, ARPC5, ARRDC5, ARSA, ARSB, ARSG, ART3, AS3MT, ASAH1, ASL, ASPA, ASPSCR1, ASRGL1, ASS1, ATF6, ATG3, ATG7, ATIC, ATL3, ATOX1, ATP11A, ATP11B, ATP11C, ATP13A4, ATP1A1, ATP1B1, ATP1B3, ATP2B1, ATP2C2, ATP5F1A, ATP5F1B, ATP5F1D, ATP5IF1, ATP5PB, ATP5PD, ATP6AP1, ATP6AP2, ATP6V0A1, ATP6V0D1, ATP6V0D2, ATP6V1A, ATP6V1B2, ATP6V1C1, ATP6V1C2, ATP6V1D, ATP6V1E1, ATP6V1E2, ATP6V1F, ATP6V1G1, ATP6V1H, ATP8B1, ATP8B2, ATP8B3, ATP9A, ATRN, ATXN10, AZU1, B3GAT3, B4GALNT2, B4GALT1, B4GALT3, B4GALT5, B9D2, BAG4, BAG5, BAG6, BAIAP2, BAIAP2L1, BANF1, BAX, BCAM, BCAP31, BDH1, BHMT, BIN1, BIN2, BKGD, BLMH, BLVRA, BLVRB, BMPR1A, BMPR2, BOLA1, BOLA3, BPGM, BPI, BPIFA1, BPIFB1, BPIFB2, BPNT1, BRI3, BRK1, BROX, BSG, BSPRY, BTD, BZW1, BZW2, C11orf52, C12orf57, C12orf60, C13orf46, C16orf89, C1GALT1C1, C1QBP, C1R, C1orf21, C1orf50, C3, C9, CA2, CAB39, CABYR, CACNA2D1, CACNA2D2, CACYBP, CADM1, CALR, CALU, CAMK2B, CAND1, CANT1, CANX, CAP1, CAPG, CAPN1, CAPN11, CAPN2, CAPN5, CAPN7, CAPNS1, CAPS, CAPZA1, CAPZA2, CARHSP1, CARMIL1, CASP3, CASP8, CAST, CAT, CBS, CC2D1B, CCDC134, CCDC136, CCDC137, CCDC25, CCIN, CCL25, CCM2, CCN1, CCNY, CCNYL1, CCS, CCT2, CCT3, CCT4, CCT5, CCT6A, CCT6B, CCT7, CCT8, CD101, CD109, CD177, CD2AP, CD37, CD46, CD47, CD58, CD59, CD80, CD81, CD82, CD8A, CD9, CDC34, CDC37, CDC42, CDC42BPA, CDC42BPB, CDC42EP4, CDC42SE2, CDC50B, CDCP1, CDH1, CDK16, CDK17, CDNF, CDO1, CDV3, CEACAM1, CES5A, CFAP119, CFAP95, CFB, CFD, CFI, CFL2, CHI3L2, CHL1, CHMP2A, CHMP2B, CHMP4B, CHMP4C, CHMP5, CHMP6, CHP1, CHPF, CHST4, CIAPIN1, CKAP4, CKLF, CKM, CLDN12, CLDN3, CLDN4, CLDN7, CLIC1, CLIC4, CLIC5, CLINT1, CLMN, CLSTN1, CLTC, CMBL, CMPK1, CMTM2, CNBP, CNDP1, CNDP2, CNNM3, CNOT12, CNP, CNPY2, CNPY3, CNTFR, COASY, COG6, COL17A1, COL21A1, COL6A2, COPA, COPG2, COPS2, COPS3, COPS4, COPS7B, CORO1A, CORO1B, COTL1, COX14, COX16, COX4I1, COX5B, COX6A1, COX6B1, COXFA4L3, CP, CPA5, CPD, CPNE1, CPNE2, CPNE3, CPQ, CPT2, CPTP, CPVL, CPXM1, CRABP1, CRAT, CREB3L1, CREB3L2, CREG1, CRIP2, CRISP1, CRK, CRNN, CRP, CRTAC1, CRYL1, CRYZ, CS, CSAD, CSDE1, CSE1L, CSNK1G1, CSNK1G2, CSNK1G3, CSNK2A1, CSNK2A2, CSNK2B, CSRP2, CST11, CST6, CTDSP1, CTDSPL, CTH, CTNNB1, CTNND1, CTPS1, CTSA, CTSB, CTSC, CTSD, CTSF, CTSH, CTSS, CTSZ, CTTN, CTTNBP2NL, CUBN, CUL1, CUL2, CUL3, CUL4A, CUL4B, CUL5, CUTA, CUTC, CXADR, CXCL16, CXCL9, CYB5A, CYB5B, CYB5R1, CYB5R3, CYBB, CYFIP1, CYFIP2, CYLC2, CYRIB, CZIB, DAAM1, DAB2, DAG1, DARS1, DAZAP1, DBNL, DCAF6, DCTN1, DCTN2, DCTN4, DCTN6, DCUN1D1, DDAH2, DDB1, DDC, DDX1, DDX3X, DEFB110, DEFB119, DEFB123, DEFB124, DEFB129, DEMA1, DENND3, DENR, DGKA, DHDH, DHFR, DHRS1, DHRS11, DHRS12, DIAPH1, DIP2B, DIP2C, DIS3L2, DKKL1, DLAT, DLD, DMGDH, DNAH3, DNAH8, DNAJA2, DNAJA4, DNAJB2, DNAJB4, DNAJB6, DNAJC10, DNAJC13, DNAJC3, DNAJC5, DNAJC5B, DNAJC5G, DNAJC7, DNALI1, DNASE1L1, DNASE1L3, DNASE2, DNM2, DNPEP, DNPH1, DOCK1, DOCK5, DOCK9, DOK1, DOP1B, DPEP3, DPP3, DPP4, DPYSL2, DPYSL3, DRG1, DSC2, DSG2, DUOX1, DUOX2, DUOXA1, DYDC1, DYNLL1, DYNLL2, DYNLRB2, DYNLT1, DYNLT2, ECI2, ECM1, ECPAS, ECRG4, EDIL3, EEF1AKMT2, EEF1B2, EEF1G, EEF2, EFCAB14, EFCAB5, EFCAB6, EFEMP1, EFNA1, EFNA3, EFNB1, EFR3A, EGFR, EGLN1, EHD1, EHD3, EHD4, EIF2A, EIF2S1, EIF3A, EIF3B, EIF3D, EIF3F, EIF3G, EIF3H, EIF3I, EIF3J, EIF3K, EIF4B, EIF4E, EIF4H, EIF5, EIF5A, EIF6, ELMO1, ELMO2, ELMO3, ELOB, ELSPBP1, EMB, EML2, EMP1, ENO1, ENO3, ENOPH1, ENOSF1, ENPP1, ENPP2, ENPP3, ENPP4, ENPP5, ENTPD3, ENTPD6, ENTREP3, EPB41L1, EPB41L4A, EPCAM, EPHX1, EPHX2, EPM2AIP1, EPN1, EPN2, EPRS1, EPS8, EPS8L1, ERAP1, ERAP2, ERBB2, ERGIC1, ERLIN2, ERO1A, ERP29, ERP44, ESAM, ESD, ESF1, ESM1, ESPN, EVPL, EWSR1, EXOC1, EXOC2, EXOC3, EXOC5, EXOC6, EXOC6B, EXOC7, EZR, F11R, F3, F5, FABP3, FABP5, FABP6, FADD, FAF1, FAM161A, FAM168A, FAM221A, FAM221B, FAM234A, FAM234B, FAM3B, FAM3C, FASN, FAT1, FBLN5, FBLN7, FBP1, FBXL20, FCGR1A, FCHSD2, FERMT1, FERMT2, FETUB, FGA, FGB, FGF19, FGG, FGL2, FH, FHL1, FIS1, FKBP11, FKBP1A, FKBP2, FKBP3, FKBP4, FLAD1, FLNB, FLOT1, FLOT2, FLT4, FMNL1, FMNL2, FN1, FN3KRP, FNBP1, FNBP1L, FNDC1, FOLR2, FOLR3, FOS, FRK, FRZB, FSCB, FSIP2, FTH1, FTMT, FUCA1, FUCA2, FURIN, FYB2, G6PD, GAA, GAB1, GABARAPL1, GABARAPL2, GALE, GALK1, GALK2, GALM, GALNS, GALNT1, GALNT10, GALNT12, GALNT2, GALNT3, GALNT5, GALNT7, GALT, GANAB, GAPDH, GAPDHS, GAPVD1, GARIN3, GARIN5B, GARS1, GART, GAS2L1, GATD3, GBA1, GBE1, GC, GCA, GCHFR, GCLC, GDE1, GDI1, GDI2, GET3, GET4, GFPT1, GFUS, GGA2, GGA3, GGCT, GGH, GGTA1, GIPC1, GIPC2, GK2, GK5, GLA, GLB1, GLB1L, GLG1, GLIPR1L1, GLIPR2, GLMN, GLO1, GLRX3, GLUL, GLYCTK, GM2A, GMCL1, GMDS, GMFB, GMPPA, GMPPB, GMPR2, GNA11, GNA13, GNA14, GNAI1, GNAI2, GNAI3, GNAO1, GNAQ, GNB1, GNB2, GNB4, GNE, GNG12, GNG2, GNG3, GNG5, GNG7, GNL1, GNMT, GNPDA1, GNPDA2, GNPNAT1, GNPTAB, GNPTG, GNS, GOLGA7, GOLGA7B, GOLM1, GOLPH3, GOLPH3L, GOT1, GOT1L1, GOT2, GPD1L, GPD2, GPHN, GPI, GPR108, GPRC5B, GPX2, GPX5, GRB2, GRHPR, GRK4, GRK5, GRK6, GRN, GSK3A, GSK3B, GSN, GSPT1, GSR, GSS, GSTZ1, GXYLT1, H6PD, HACE1, HADH, HADHA, HAGH, HARS1, HBD, HDDC2, HDDC3, HDHD2, HEBP1, HEBP2, HERC4, HEXA, HEXB, HGS, HIBCH, HIKESHI, HINT2, HINT3, HIP1, HK1, HK2, HK3, HNMT, HNRNPA2B1, HNRNPH1, HNRNPH3, HOMER1, HOMER3, HOOK1, HPRT1, HPX, HRAS, HRNR, HSCB, HSD17B10, HSD17B14, HSDL2, HSP90AB1, HSP90B1, HSPA13, HSPA1L, HSPA2, HSPA4, HSPA4L, HSPA5, HSPA8, HSPA9, HSPB1, HSPB9, HSPBP1, HSPD1, HSPH1, HTATIP2, HTRA1, HTT, HUWE1, HYAL2, HYCC1, HYI, HYOU1, IAH1, ICAM1, IDE, IDH1, IDH2, IDS, IFI30, IFNGR1, IGBP1, IGF2R, IGFBP2, IGFBP4, IGFBP5, IGFBP6, IGSF5, IHH, IL15RA, IL1RAP, IL36G, IL4R, IL6ST, ILDR1, ILDR2, ILK, IMMT, IMPA1, IMPDH1, IMPDH2, INPP1, INSL6, IPO5, IPO9, IQCB1, IQCN, IQGAP1, IQGAP2, IRF6, IRS4, ISOC1, IST1, ISYNA1, ITCH, ITFG1, ITGA3, ITGAM, ITGAV, ITGB1BP1, ITGB2, ITIH4, ITM2B, ITPA, ITPR2, IVL, IZUMO1, IZUMO4, JAK1, JAK2, JAM3, JCHAIN, JPT1, JUP, KCMF1, KCNQ1, KCNU1, KIAA0319L, KIAA1549, KIAA2013, KIDINS220, KIF5B, KLHL10, KNG1, KNTC1, KPNA4, KPNB1, KRAS, KRIT1, KRT1, KRT10, KRT13, KRT14, KRT17, KRT18, KRT2, KRT5, KRT6A, KRT8, KRT9, KTN1, KYAT3, L1CAM, LAMA5, LAMC1, LAMC2, LAMP1, LAMP2, LANCL1, LANCL2, LAP3, LASP1, LBP, LCMT1, LCN2, LCP1, LDHAL6B, LDHB, LDHC, LGALS3, LGALS3BP, LGMN, LHFPL2, LHPP, LIFR, LIMK1, LIN7C, LIPA, LIPE, LIPH, LIPI, LITAF, LLGL2, LMAN1, LMAN2, LMLN, LMNA, LMTK2, LNPEP, LOXL1, LPAR3, LPO, LPP, LRATD1, LRATD2, LRBA, LRG1, LRP10, LRP2, LRP8, LRPAP1, LRRC40, LRRC45, LRRC57, LRSAM1, LSM1, LSR, LTA4H, LTF, LUZP2, LY6G5C, LY6G6C, LY6K, LYN, LYPD4, LYPD6, LYPD6B, LYPD8, LYPLA1, LYPLA2, LYPLAL1, LYZL1, LYZL4, LYZL6, LZTFL1, M6PR, MAGI1, MAN2B1, MAN2C1, MANBA, MANF, MANSC1, MAP2K1, MAP2K2, MAP2K4, MAP3K5, MAPDA, MAPK1, MAPK10, MAPK3, MAPK8, MAPRE1, MAPRE2, MASP1, MAT1A, MAT2A, MAT2B, MB, MBLAC1, MBTPS1, MC4R, MDGA2, MDH1, MDH2, ME1, MEAK7, MECR, MEGF8, MELTF, MESD, METAP1, METRNL, MFGE8, MFSD6, MGAT1, MGAT2, MGRN1, MIA3, MICALL1, MIEN1, MIF, MINDY1, MINDY3, MINPP1, MIX23, MLEC, MME, MMEL1, MMP2, MMP7, MOCS2, MOCS3, MON2, MPC2, MPDZ, MPI, MPO, MPP1, MPST, MPZL1, MPZL2, MPZL3, MRAS, MRI1, MROH1, MROH2B, MROH7, MROH8, MRTFB, MS4A14, MS4A5, MSMB, MSN, MSRA, MSRB1, MTAP, MTCH2, MTHFD1, MTHFR, MTHFS, MTMR2, MTR, MUC15, MVB12A, MVB12B, MVK, MVP, MYDGF, MYG1, MYH10, MYH9, MYO1B, MYO1C, MYO1D, MYO1E, MYO3B, MYO5A, MYO6, MYO9B, MYOF, NAA20, NAA25, NAAA, NAALAD2, NAALADL2, NAE1, NAGA, NAGK, NAGLU, NAMPT, NANS, NAPA, NAPEPLD, NAPG, NAPRT, NARS1, NASP, NAT9, NAXE, NCCRP1, NCK1, NCK2, NCKAP1, NCSTN, NDRG2, NDRG3, NDRG4, NDUFV2, NECAP1, NECTIN3, NECTIN4, NEDD8, NEO1, NEU1, NF2, NGLY1, NHERF1, NHLRC2, NIBAN1, NIBAN2, NIF3L1, NIPAL1, NIT1, NIT2, NME4, NME8, NMNAT3, NMRK1, NPC1, NPC2, NPEPL1, NPEPPS, NPLOC4, NPPC, NPTN, NQO1, NRAS, NRCAM, NRDC, NSF, NSFL1C, NT5C2, NT5E, NTAQ1, NUBP2, NUCB1, NUCB2, NUDC, NUDT2, NUDT5, NUDT9, NUP210L, NUP50, NUTF2, NXPE2, OARD1, OCLN, OCRL, ODAD2, ODAD4, ODF1, ODF2, OGFOD3, OGN, OLA1, OLFML3, OPLAH, ORM1, OS9, OSBP, OSBP2, OSMR, OSTF1, OTUB1, OTUD6B, OTUD7B, OTULIN, OVCH2, OXCT1, OXR1, OXSR1, P2RX2, PA2G4, PABPC1, PACS1, PACSIN1, PACSIN2, PAFAH1B1, PAFAH1B2, PAFAH1B3, PAG1, PAICS, PAK1, PAK2, PAK4, PALM, PALS1, PAM, PARD3B, PARD6B, PARK7, PARP10, PATJ, PBLD, PBXIP1, PCBP1, PCBP2, PCMT1, PCNA, PCYT1A, PDAP1, PDCD10, PDCD5, PDCD6, PDCD6IP, PDCL2, PDE10A, PDE1A, PDIA3, PDIA4, PDIA6, PDLIM1, PDPK1, PDXK, PDXP, PDZD11, PDZD9, PDZK1, PDZK1IP1, PEBP1, PEBP4, PEF1, PEPD, PFAS, PFDN1, PFDN2, PFDN5, PFDN6, PFKFB2, PFKFB4, PFKL, PFKM, PFKP, PFN1, PGAM1, PGAM2, PGAP6, PGK1, PGK2, PGLS, PGLYRP1, PGM1, PGM2, PGM3, PGP, PGRMC2, PHACTR4, PHB2, PHGDH, PHPT1, PHYKPL, PI4K2B, PI4KA, PICALM, PIGR, PIK3IP1, PIK3R1, PIN1, PIN4, PIP4K2A, PIP4K2C, PIP5K1A, PIP5K1C, PIR, PITPNA, PITPNB, PITPNC1, PKD2L2, PKHD1, PKHD1L1, PKIB, PKM, PKN1, PKN2, PLA1A, PLA2G6, PLAA, PLAC9, PLBD1, PLBD2, PLCB3, PLCB4, PLCD1, PLCD4, PLCG2, PLCL2, PLCZ1, PLD3, PLEC, PLEKHA2, PLEKHA5, PLEKHB2, PLEKHF1, PLEKHF2, PLG, PLIN3, PLIN4, PLOD1, PLP2, PLPBP, PLPP1, PLS1, PLS3, PLSCR4, PLXNB1, PLXNB2, PMM2, PMVK, PNMA1, PNMT, PNPO, PODN, PPA1, PPA2, PPCDC, PPEF1, PPIB, PPIC, PPID, PPIF, PPIH, PPIL1, PPIL3, PPL, PPM1A, PPM1B, PPM1H, PPME1, PPP1CA, PPP1CB, PPP1CC, PPP1R14A, PPP1R16A, PPP1R1B, PPP1R2, PPP1R7, PPP2R1A, PPP2R1B, PPP2R2A, PPP2R5A, PPP2R5C, PPP2R5D, PPP2R5E, PPP3CB, PPP3CC, PPP3R2, PPP4C, PPP4R1, PPP5C, PPP6R3, PPT1, PPY, PRCP, PRDX1, PRDX2, PRDX4, PRDX5, PRDX6, PREB, PRELP, PREP, PRKAA1, PRKAB1, PRKAG1, PRKAR1A, PRKAR2A, PRKCA, PRKCD, PRKCSH, PRKCZ, PRM1, PRMT5, PRNP, PROM1, PROM2, PROS1, PRPS1, PRPS2, PRPSAP2, PRSS22, PRSS23, PRSS54, PRUNE1, PRXL2A, PSAP, PSAT1, PSEN1, PSMA1, PSMA2, PSMA3, PSMA4, PSMA5, PSMA6, PSMA7, PSMA8, PSMB1, PSMB2, PSMB3, PSMB4, PSMB5, PSMB7, PSMC1, PSMC2, PSMC3, PSMC4, PSMC5, PSMC6, PSMD1, PSMD11, PSMD12, PSMD13, PSMD14, PSMD2, PSMD3, PSMD4, PSMD5, PSMD6, PSMD7, PSMD8, PSMD9, PSME1, PSME2, PSME4, PSMF1, PSMG2, PSMG4, PSPH, PSTPIP1, PSTPIP2, PTBP1, PTER, PTGDS, PTGES, PTGFRN, PTGR1, PTGR2, PTH, PTK7, PTP4A1, PTP4A2, PTPA, PTPN11, PTPN13, PTPN3, PTPN6, PTPRC, PTPRJ, PTPRK, PTPRZ1, PTRHD1, PTTG1IP, PYCR3, PYGL, PYY, QDPR, QNG1, QPCT, QRICH2, QSOX1, RAB10, RAB11A, RAB11B, RAB11FIP2, RAB11FIP4, RAB13, RAB14, RAB15, RAB18, RAB19, RAB1A, RAB1B, RAB21, RAB22A, RAB23, RAB24, RAB25, RAB2A, RAB2B, RAB31, RAB34, RAB4A, RAB4B, RAB5A, RAB5B, RAB5C, RAB6A, RAB7A, RAB8A, RAB8B, RAB9A, RABEP1, RABEPK, RABGGTA, RABGGTB, RAC1, RAC3, RACK1, RAD23A, RAD23B, RAD50, RAE1, RAF1, RALA, RALB, RALBP1, RALGAPA1, RALGAPB, RAN, RANBP1, RANBP17, RANBP9, RANGRF, RAP1A, RAP1B, RAP2B, RAP2C, RARRES1, RARS1, RASA1, RASA2, RASSF3, RBBP9, RBKS, RBM3, RBMX, RBP4, RBX1, RCN2, RCVRN, RDH14, RDX, REEP6, RELCH, REM1, RENBP, REPS1, REPS2, RET, RETN, RFFL, RGMB, RGN, RHCG, RHEB, RHOA, RHOB, RHOBTB3, RHOF, RHPN2, RIT1, RLN3, RMDN2, RNASE12, RNASE9, RNASET2, RNF114, RNF123, RNF130, ROPN1, ROS1, RP2, RPE, RPIA, RPL18, RPL24, RPL27A, RPL4, RPL7A, RPL8, RPLP0, RPLP2, RPS11, RPS17, RPS18, RPS2, RPS20, RPS21, RPS28, RPS6KA3, RPS7, RPS8, RRAS, RRAS2, RRBP1, RSPH1, RSPH3, RSPH6A, RSPRY1, RSU1, RTCA, RTCB, RTN3, RTN4R, RTRAF, RUVBL1, RUVBL2, RYR3, S100A10, S100A13, S100A14, S100A16, S100A2, S100A4, S100A8, S100A9, S100B, S100G, SAMD15, SARAF, SARS1, SAT2, SBDS, SBF2, SBSN, SCAMP1, SCAMP2, SCAMP3, SCAMP4, SCARB1, SCCPDH, SCIN, SCPEP1, SCRN1, SCRN2, SCRN3, SCUBE2, SCYL2, SDCBP, SDCBP2, SDF4, SDHA, SEC14L2, SEC23B, SEC24D, SELENBP1, SELENOV, SELL, SELP, SEMA3F, SEMA4A, SENP3, SEPHS1, SEPTIN2, SEPTIN7, SERINC3, SERINC5, SERPINA5, SERPINB1, SERPINE1, SERPINE2, SERPINF1, SERPINF2, SERPING1, SFT2D2, SGSH, SGTA, SH3BGRL, SH3BP4, SH3GL1, SH3GLB1, SHBG, SHISA4, SIAE, SIL1, SIRPA, SIRT2, SIRT3, SKAP2, SLC12A6, SLC16A1, SLC16A6, SLC22A14, SLC22A16, SLC25A3, SLC25A31, SLC25A4, SLC25A5, SLC26A3, SLC26A4, SLC26A8, SLC29A1, SLC2A3, SLC31A1, SLC34A2, SLC36A2, SLC38A10, SLC3A1, SLC3A2, SLC44A2, SLC44A4, SLC44A5, SLC46A2, SLC4A11, SLC4A8, SLC5A1, SLC5A12, SLC5A6, SLC6A16, SLC6A8, SLC9A1, SLC9C2, SLCO1A2, SLCO4C1, SLCO6A1, SLK, SMAD1, SMAD3, SMAD5, SMARCA1, SMIM1, SMPD1, SMPDL3B, SMS, SNAP23, SNAP25, SND1, SNF8, SNX1, SNX11, SNX2, SNX3, SNX33, SNX5, SNX6, SNX9, SOD2, SORD, SORL1, SORT1, SPA17, SPACA1, SPACA9, SPACDR, SPAG1, SPAG17, SPAG8, SPAG9, SPART, SPAST, SPATA18, SPATA32, SPATC1, SPEF2, SPESP1, SPHK2, SPINT1, SPINT2, SPON2, SPPL2A, SPPL2B, SPR, SPTAN1, SPTBN4, SQOR, SRC, SRGAP2, SRGAP3, SRGN, SRI, SRPK2, SRPRA, SRR, SRRM5, SSBP1, SSC5D, SSH3, SSR4, ST13, ST14, ST3GAL1, ST6GAL1, ST6GALNAC1, STAM, STAMBP, STARD5, STAT1, STAT3, STC1, STC2, STIP1, STK10, STK11, STK16, STK24, STK25, STK26, STK33, STK38L, STMN1, STOM, STRADA, STRAP, STUB1, STX11, STX12, STX19, STX2, STX4, STX7, STXBP2, STXBP3, STXBP5, SUCLA2, SUCLG1, SUCLG2, SUCO, SUGT1, SUOX, SUSD1, SWAP70, SYAP1, SYK, SYNGR2, SYNGR4, SYPL1, TAGLN2, TAGLN3, TAOK1, TAOK2, TAOK3, TARS1, TATDN1, TAX1BP3, TBC1D10A, TBC1D10B, TBC1D13, TBC1D14, TBC1D24, TBCA, TBCB, TBCD, TBCE, TCN1, TCN2, TCP1, TES, TEX101, TEX55, TF, TFF3, TFG, TGM2, THOP1, THTPA, THUMPD3, TIMM44, TIMP2, TIPRL, TJP2, TKFC, TKT, TLN1, TM9SF2, TM9SF3, TMBIM1, TMC5, TMC7, TMED10, TMED4, TMED7, TMEM106B, TMEM132A, TMEM132B, TMEM134, TMEM176A, TMEM190, TMEM231, TMEM53, TMEM59, TMEM67, TMOD3, TMPRSS12, TMPRSS2, TMSB10, TNFRSF12A, TNFRSF13B, TNFSF13, TNIK, TOM1, TOM1L1, TOMM22, TOR1B, TP53I11, TPD52, TPI1, TPK1, TPM1, TPM3, TPM4, TPMT, TPP1, TPP2, TPPP2, TPRG1L, TPST2, TRADD, TRAF3IP3, TRAF7, TRAPPC1, TRAPPC11, TRAPPC12, TRAPPC13, TRAPPC3, TRAPPC4, TRAPPC6B, TRAPPC8, TRAPPC9, TRIM25, TRIM42, TRIP10, TRMT112, TSG101, TSLIG1, TSLIG3C, TSN, TSNAX, TSPAN13, TSPAN14, TSPAN18, TSPAN5, TSPAN6, TSPAN8, TSSK1B, TSTD1, TTC1, TTC19, TTC38, TTC7A, TTLL12, TTR, TTYH3, TUBA4A, TUBA8, TUBB, TULP3, TWF1, TWSG1, TXN, TXN2, TXNDC17, TXNDC8, TXNL1, TXNRD1, UAP1, UBA1, UBA3, UBA5, UBA6, UBAC1, UBE2B, UBE2D4, UBE2H, UBE2I, UBE2M, UBE2R2, UBE2V2, UBE3A, UBE3B, UBFD1, UBL3, UBQLN1, UBR4, UBTD2, UBXN1, UBXN11, UBXN6, UCHL1, UCHL5, UFC1, UFD1, UGGT1, UGP2, UMAD1, UNC13D, UNC45A, UNC93A, UPK2, UQCRC1, UQCRC2, UROD, USP12, USP14, USP15, USP4, USP5, USP7, UXS1, VAMP4, VAMP8, VAPA, VAPB, VASP, VAT1, VBP1, VCL, VCP, VDAC2, VEGFA, VIM, VIPAS39, VMO1, VNN2, VPS13A, VPS28, VPS29, VPS33A, VPS35, VPS36, VPS37B, VPS37C, VPS4B, VPS52, VSTM5, VTA1, VTN, WARS1, WASF2, WASL, WBP2, WBP2NL, WDHD1, WDR1, WDR13, WDR20, WDR26, WDR37, WDR48, WDR6, WDR7, WDR77, WFDC2, WFDC3, WIPF2, WNK1, WWP2, XPNPEP1, XPO1, XPO7, XPR1, YARS1, YES1, YIPF3, YKT6, YOD1, YWHAB, YWHAE, YWHAG, YWHAH, YWHAQ, YWHAZ, ZAN, ZC2HC1B, ZC3H15, ZC3H6, ZDHHC2, ZDHHC20, ZFYVE19, ZNF106, ZNF185, ZNG1A, ZNRD2, ZNRF1, ZPBP, ZPBP2
Column: Table1.xlsx-Table_S8-Unnamed_2

Paper: PMC13581889 (part 2 of 2)
